Paper: PMC5940488
Source: Rummagene, which extracts columns of genes from supplementary tables. Genes are given as human symbols even where the study used another organism, and not in the table's order.

Column: v1.xml-Table_3-Unnamed_0
Genes (12): HOXA11 KRT8 KRT10 AR ESR1 RUNX1 KRT7 ISL1 TP63 KRT19 KRT14 KRT72
